Paper: PMC3710218
Source: Rummagene, which extracts columns of genes from supplementary tables. Genes are given as human symbols even where the study used another organism, and not in the table's order.

Column: 1471-2164-14-395-S3.xlsx-Sheet1-The_most_significant_miRNA-mRNA_associations_and_overlap_with_computational_miRNA_prediction_approaches
Caption: particular, miR-122, is associated with 105 target mRNAs (all p < 10-12). Additional file **3**  Additional file 3: Table S2The most significant miRNA-mRNA associations and overlap with computational miRNA prediction approaches  Click here for file
Genes (48): ADAM28, AGR3, ANXA1, BCL2A1, C20orf96, CALB2, CAPN8, CAPN9, CCL26, CD70, CHCT1, CIMAP3, CLDN4, COL16A1, CREB3L2, DPYSL2, DQX1, FGF20, FGFR2, GPRC5A, GPSM2, HEPH, HOXC9, INPP4B, ITGB4, ITIH1, KLHL4, KLK10, LIPH, LOX, LRRC38, MASP2, MNMIP1, OSBPL5, PITX2, PRAME, PRSS22, RBP4, S100A6, SACK1E, SCIN, SERPINC1, SPINT2, TNFSF9, UTS2, YPEL4, ZMYND8, ZNF454

Column: 1471-2164-14-395-S6.xlsx-Table1-Unnamed_3
Caption: multiple VIP genes (e.g., F5, ADRB1, GSTP1, KCNH2, KCNJ11, NQO1, and PTGIS). Additional file **6**  Additional file 6: Table S4Significant associations between miRNAs and VIP genes  Click here for file
Genes (27): ABCB1, ADRB1, ADRB2, ALDH1A1, ALOX5, BRCA1, COMT, CYP2A6, CYP2B6, CYP2C19, CYP2C9, CYP2D6, CYP3A4, DPYD, F5, GSTP1, KCNH2, KCNJ11, MTHFR, NQO1, P2RY1, PTGIS, SLCO1B1, SULT1A1, TYMS, VDR, VKORC1
